Paper: PMC4703489
Gene lists read by software from the paper's tables and supplementary files (Rummagene). Names were converted to human gene symbols, whatever the organism studied; row order is not kept.

Column: v1.xml-Table_1-Unnamed_1
Genes (40): ACTB, AGRN, ANXA2, BGN, COL12A1, COL18A1, COL1A1, COL1A2, COL4A5, COL5A1, COL5A2, COL6A1, COL6A2, COL6A3, DCN, DES, DPT, EMILIN1, FBLN5, FBN1, HSPG2, LAMA2, LAMA5, LAMB1, LAMB2, LAMC1, LGALS1, LTBP1, LUM, MFAP2, NID1, NID2, OGN, POSTN, PRELP, TGFBI, TGM2, THBS2, TNXB, VIM

Column: v1.xml-Table_2-Unnamed_1
Genes (21): ALB, COL1A1, COL1A2, COL3A1, COL4A1, COL4A2, COL5A2, COL6A3, DSP, ELN, EXOSC10, FBN1, FLNC, HSPG2, LAMA2, LAMA5, LAMB2, LAMC1, MYH7, POSTN, TTN
